Gene lists read by software from the paper's tables and supplementary files (Rummagene). Names were converted to human gene symbols, whatever the organism studied; row order is not kept.

Genes (9): ATG7 BECN1 ATG12 ATG10 ATG3 WIPI1 ATG13 ATG5 ULK1
Column: 12864_2022_8807_MOESM7_ESM.xlsx-Sheet1-Table_S7_Genes_related_to_autophagy
Caption: H. armigera, 14 ATGs were identified. Although the transcription levels of several ATGs (ATG5, ATG**7**)  Additional file 7: Table S7. Genes related to autophagy

Paper: PMC9375380
